Source: Rummagene, which extracts columns of genes from supplementary tables. Genes are given as human symbols even where the study used another organism, and not in the table's order.

Genes (7): F7, F9, F8, F12, ATP5PF, F10, F11
Column: BMRI2013-958465.nxml--Formulation_code
Caption: ratios, resp. of different complex/mannitol mixtures (9 : 1; w/w) obtaining ten different inserts (**Table 2**)  Composition of drug loaded nasal insertsF6F7F8F9F10F11F12F13F14F15

Paper: PMC3794515
